Paper: PMC11234401
Gene lists read by software from the paper's tables and supplementary files (Rummagene). Names were converted to human gene symbols, whatever the organism studied; row order is not kept.

Column: ADVS-11-2306348-s001.pdf-2-gene_id
Genes (34): AK4, HSPA1A, PFKFB4, MNMIP1, SLC2A1, ENO2, NHP2, PFDN6, POLR2L, IER5L, VEGFA, BNIP3, ANGPTL4, KCTD11, OST4, EGLN1, TOB2, PPFIA4, IGFBP5, EDF1, BTG2, PDGFB, TMSB10, LDHA, DDIT4, FOXS1, TAF10, STC2, PFKFB3, PDK1, LSM7, ANKZF1, HK2, HILPDA

Column: ADVS-11-2306348-s001.pdf-2-gene_name
Genes (35): ANGPTL4, KCTD11, FOXS1, MNMIP1, HK2, EGLN1, PFDN6, BNIP3, POLR2L, AK4, PFKFB3, VEGFA, PDGFB, LSM7, IGFBP5, PFKFB4, BTG2, OST4, ENO2, TAF10, TOB2, LDHA, PDK1, NHP2, STC2, HILPDA, EDF1, DDIT4, RFLNA, SLC2A1, TMSB10, PPFIA4, ANKZF1, HSPA1A, IER5L

Column: ADVS-11-2306348-s001.pdf-3-ENSG00000005238; ADVS-11-2306348-s001.pdf-3-FAM214B
Genes (37): TNFAIP2, ZNF629, GYS1, ATP5MF, ZFTA, YBX1, RPL8, MPP2, CAVIN1, ID3, EIF4EBP1, IL11, CBX4, EGLN3, PFKP, MEX3A, TPM2, IFFO2, NYAP1, EPS8L2, MEA1, RASSF7, MRPL24, C12orf57, CNN2, FLG, BCL3, PSENEN, DOK3, PPP1R13L, STC1, ZNF395, CEP250, CCDC9B, TCAF2, ACTA2, FAM162A

Column: ADVS-11-2306348-s001.pdf-4-ENSG00000176845; ADVS-11-2306348-s001.pdf-4-METRNL
Genes (8): TNIP1, POLR2F, KCTD12, COL3A1, SRGN, BACH1, STK17B, PTGER4
